Gene lists read by software from the paper's tables and supplementary files (Rummagene). Names were converted to human gene symbols, whatever the organism studied; row order is not kept.

Genes (37): RPS10, KIF4A, HSPA4L, PLA2G4D, GTSE1, BUB1B, ZNF516, STK33, PLK1, FHL1, ARL6IP4, CFL2, CBX2, RPL17, KIFC1, TPX2, DMD, DNAJB1, MYBL2, CKAP2L, TMLHE, PPP1R14B, NCAPG, EEF1A2, KIF2C, TK1, NEXN, MKI67, NCAPH, AURKB, PBK, JPH2, REXO2, CSRP1, ZNF536, TOP2A, TES
Column: 41598_2025_Article_12314.nxml-Table_1-id

Genes (23): KIF4A, TOP2A, RPS10, NCAPH, TK1, NCAPG, AURKB, PPP1R14B, KIFC1, MYBL2, GTSE1, DNAJB1, REXO2, CKAP2L, PBK, PLK1, KIF2C, ZNF516, CBX2, MKI67, BUB1B, HSPA4L, TPX2
Column: 41598_2025_Article_12314.nxml-Table_2-id

Paper: PMC12325698
